Gene lists read by software from the paper's tables and supplementary files (Rummagene). Names were converted to human gene symbols, whatever the organism studied; row order is not kept.

Genes (9): ACSS2, CD63, CD81, CD9, FASN, MYC, NME1, NME2, TSG101
Column: cancers-14-03913.nxml--Primary_Antibody
Caption: different antibodies between 1 and 512 s. Primary antibodies used are detailed in the **Table 1**  List of the used primary antibodies (catalogue numbers, dilutions and expected sizes for WES analyses were given)NME1NME2FLAG (biotin)MYCβ-ActinCD63CD81CD9AlixTSG101FASNACSS2

Paper: PMC9406105
